Paper: PMC9113136
Source: Rummagene, which extracts columns of genes from supplementary tables. Genes are given as human symbols even where the study used another organism, and not in the table's order.

Column: ijn-17-2079.nxml--Gene
Caption: (Sangon Biotech, Shanghai, China) of the genes used in this study are listed in **Table 1**  Primers for qPCRSOD1SOD2CATAdamts5MMP3BAXCol-IIiNOSCOX-2ACANMCL1BCL2GAPDH
Genes (10): ACAN BAX BCL2 CAT GAPDH MCL1 MMP3 PTGS2 SOD1 SOD2
